Paper: PMC10316259
Gene lists read by software from the paper's tables and supplementary files (Rummagene). Names were converted to human gene symbols, whatever the organism studied; row order is not kept.

Column: 2022_281595_ILLMAN_SUPPL.pdf-0-Gene_Symbol
Genes (10): SRSF2, U2AF1, TET2, IDH2, EZH2, NRAS, RUNX1, DNMT3A, TP53, SF3B1

Column: 2022_281595_ILLMAN_SUPPL.pdf-1-TET2
Genes (6): TET2, NRAS, TP53, IDH1, WT1, DNMT3A
